Source: Rummagene, which extracts columns of genes from supplementary tables. Genes are given as human symbols even where the study used another organism, and not in the table's order.

Genes (8): CCR7, CD163, IL10, IL13, IL4, IL6, SCX, TNMD
Column: 12967_2019_Article_1960.nxml--Gene
Caption: CA and used for tenomodulin (TNMD), scleraxis (SCX), collagen type I, collagen type III, IL-**1**  Rat primers used for qRT-PCR analysisTNMDSCXCOL1a1COL3a1IL-1BIL-6IFN-γIL-10IL-4IL-13CCR7CD163

Paper: PMC6593555
